Paper: PMC7495025
Gene lists read by software from the paper's tables and supplementary files (Rummagene). Names were converted to human gene symbols, whatever the organism studied; row order is not kept.

Column: fgene-11-563882.nxml--Gene_symbol
Caption: model comprising FOXM1, NEK2, CCT2, ACTL6A, EIF4A3, CCND2, ABL1, SYNCRIP, ITGB1, NRXN2, ENAH, UMPS (**Table 3**)  Functional roles of twelve genesFOXM1NEK2CCT2ACTL6AE1F4A3CCND2ABL1SYNCRIPITGB1NRXN2ENAHUMPS
Genes (11): UMPS, FOXM1, ABL1, SYNCRIP, CCT2, CCND2, ITGB1, NEK2, ACTL6A, NRXN2, ENAH
